Paper: PMC11681315
Source: Rummagene, which extracts columns of genes from supplementary tables. Genes are given as human symbols even where the study used another organism, and not in the table's order.

Column: BIOF-51-0-s005.xlsx-Sheet_1-Supplementary_Table_4_The_list_of_the_87_lung_cancer_related_genes
Genes (87): AARS1, ACAA2, ADAM9, BRF1, BTG2, CALML3, CAVIN3, CBLL1, CCNK, CD160, CD63, CDK13, CIAPIN1, COLGALT1, CTNNBIP1, DDIT4, DGAT2, DNAJB1, DYNC1H1, ECE2, EP400, EPB41L3, ERGIC1, ERLIN1, FASN, FCHO1, FUNDC1, GALNT17, GDI1, GOT1, HERC1, HES6, HSPH1, ID3, IFFO2, IFNGR1, IL1R2, KLF16, LPCAT1, LPCAT4, MARCO, MCEMP1, MID1IP1, MYCBP2, MYDGF, OSBP, P2RY10, PARL, PEX39, PFAS, PLK3, POLR2A, PORCN, PRPF8, PTBP1, RBM4B, RHOB, RHOC, RNASE2, RNF20, SCAF4, SCAF8, SDCBP, SDE2, SEMA4B, SERPINB10, SETD2, SIN3A, SLC1A3, SMARCC1, SPOCK2, SPTAN1, STK4, TBC1D12, TBCCD1, TERF2, TM2D2, TP53BP1, TPCN2, TRRAP, TSPYL1, UBTF, USP5, WDR91, ZFAND2A, ZNF239, ZNF747
